Paper: PMC3979678
Gene lists read by software from the paper's tables and supplementary files (Rummagene). Names were converted to human gene symbols, whatever the organism studied; row order is not kept.

Column: pone.0093219.s005.xlsx-S5-Unnamed_4
Caption: upregulated and 290 downregulated probes were between BE and NC tissues (Tables S4 and **S5**)  Summary of 782 probe sets in BE versus NC (P<1.12E-06 with 2-fold or greater change). (XLSX)  Click here for additional data file
Genes (618): GABRP, IL22RA1, GNAI3, VAMP3, ATP6V0E2, SORBS1, FBP2, GMFB, P2RY2, CCKBR, KLK7, KCNJ15, OBSL1, DNAJB1, MAPK13, RHCG, WASF3, PGC, TACSTD2, PTBP3, PDIA2, HPCAL1, DDB2, ABI1, TOX, OXCT1, DEFB1, PAK3, IDH3A, MKI67, LDLR, CYP4B1, CFI, VRK1, ACTB, SATB1, RPRM, POF1B, GUCA2B, SST, KCNJ13, FMOD, STEAP1, EPS8L1, CA9, TMT1A, ETHE1, LEPR, DHRS9, KPNA2, IL18, MCM4, ZFP36, CKB, COL4A3, MITF, CBLC, CCKAR, CHRM3, CEP55, P2RY14, MFAP5, PRSS3, FGFR3, UBE2C, RAP1GAP, BUB1, APLP1, THAP10, TUBA1C, KLK12, BZW1, ESRP1, CD36, PLA1A, CCNB1, FCHSD2, SIGLEC15, AQP4, AFG2B, PPP4R1, PLK2, MPZL2, PRRG4, SHANK2, CYB5R1, DDX3X, ADCY7, MEX3D, PLCB1, PBXIP1, SLC16A10, F12, DMD, ACAA2, RIMS3, ADGRG2, SMARCD3, TSPYL5, HPN, KRT19, TRIM16, MCM2, SCUBE2, HDC, CA12, STAP2, SPTLC2, GLTP, SMAGP, FAM13A, CCNG2, ATP4A, POPDC3, SERPINB8, CEACAM6, ATP2C2, PTK6, GDPD3, PCLAF, FABP3, CMAS, ATP1B3, LDHB, PDE1A, FARP1, FERMT2, KIF11, PCSK5, ITCH, PAWR, TFR2, CAST, LY6D, TRIB1, ARF6, RAP1GAP2, CYP4F2, STX12, PERP, MUC4, INSIG1, NEK2, RHOD, DBN1, CENPU, MYOF, SLC6A8, NECAB3, SDC1, PLBD1, MYC, CHIC2, MREG, PTTG1, LRIG1, KRT5, EHBP1L1, TUBA4A, BLNK, CNIH4, PRKX, HERC6, RNF141, PLIN3, HSPA4, SERPINB6, CLCA4, TP53I3, IDH2, CD200, IL1RN, PITPNA, PDLIM4, RGN, SNRPN, FGA, PDGFD, SAMD9, DHRS2, CEACAM1, PFKP, UBE2S, ORM2, SPAG1, EZH2, PON2, SERPINB2, DUSP1, KIF2C, KLF11, DSG3, PGK1, TRIP10, FZD4, RHOBTB3, UBE2V1, CDH3, LDHA, SRPX2, CRISPLD2, OSTF1, AREG, ACAT1, COQ8A, KRT7, MAP3K9, JPT1, GJB5, FXYD5, TGFA, FOXA2, LRRC17, NEDD4L, RAB27B, AMMECR1, MGLL, KRT15, RAB25, LAD1, KRT17, CRYBG2, CLTB, SERPINA5, BCL11B, PDE4A, EDN3, GPNMB, PHLDA2, S100A9, ERO1A, KRT13, MACROH2A1, UBL3, SLC5A1, MALL, RALA, C3orf18, TUBB3, DHFR, PGD, SPINK5, S100A2, ODAM, PRC1, CACNA2D2, PELI2, CORO1C, B3GAT1, SLK, CHGB, FGG, CENPF, PXMP2, CDC42EP3, CYP2C8, SERPINB5, SLPI, UBA6, EPHA1, ME3, TPM4, CEACAM7, EIF5A, CTIF, LPIN1, ISL1, MYO1D, CPA2, TSPAN12, SOWAHC, ACACB, SFN, HSPB7, LGALS7B, MAGEH1, CHGA, CDA, NCK1, KLF5, RAPGEFL1, FGF13, TENT5C, HMGCR, SEC24A, LDB2, CD55, SYNE1, MYRIP, ID1, CLDN4, CLIC3, IRS2, PITX1, MSMO1, PTGER3, SERPINB1, CDK14, HPSE, MBOAT2, ORM1, CYFIP2, PIK3C2G, CDC42, DBI, KCNQ1, FGFBP1, CCDC6, HSPB1, SIK2, RBM3, ECT2, PLP2, CRCT1, ACSL3, SULT2A1, RIOK3, S100A10, NAMPT, GAPDH, CLDN7, CYP2J2, KLF6, NUAK2, CPQ, GCNT3, OAS1, COX16, GSTP1, ATP8A1, HOXC6, NNT, TUBB4B, DR1, JAG1, SERPINB4, MTARC2, C5, EVPL, PDHA1, SORT1, CHST3, HS3ST1, MCM5, SIDT2, SKAP2, GJB3, EIF2S3, GSTA3, YBX3, PYCARD, PRKACB, UPP1, STK24, HSPA4L, MAFF, IER5, PTP4A3, AZGP1, ATP4B, FERMT1, RGS12, PAIP2B, EYA2, FAM174B, CEBPG, PCDH9, TP63, ADGRF5, ATP10B, EMP2, PALM2AKAP2, GRN, MT1F, VDR, RAB38, DCTN5, CKM, AKR7A3, STC1, GPRC5C, PLSCR1, DUSP5, LAMA2, KRT6B, AGFG2, FGB, PTPRM, PPL, S100A14, GNAZ, ANXA1, ANXA2, AUH, CCNA2, DGKA, EMP1, CLCA2, PLPP3, KRT6A, ESPL1, MCL1, ENO1, RGCC, SLC25A4, KIT, PLA2G4A, TECR, ADGRG6, DST, IGFBP5, GHR, LYPLA1, DSC3, SERPINI1, TFAP2A, TRIP6, ANGPTL3, GRIP2, TYMS, SPRR1B, ZNF185, GALNT1, ADORA2B, TRIM14, G0S2, FUT1, SLC16A7, ABCC5, ADIRF, IGFALS, TMOD3, TBC1D9, CDC20, NCAM1, ECM1, PPP1R13L, PPP2R3A, ACAT2, CSTB, SOBP, FUT3, ENDOD1, MATCAP2, TNS3, APOBEC2, CDH2, GID8, INPP1, RCOR1, RRAGD, TUBB2A, ERO1B, NT5DC2, RNF19B, ERBB4, SPRR1A, ECI2, ASPM, SPINT1, PMAIP1, GPC3, CDS1, KCNE4, SEMA3C, SQLE, ACP3, DNAJC6, PLD1, PELI1, NR2F2, GNA15, CBS, TM4SF1, KIF20A, ARHGAP32, SERPINB13, BMAL2, TRIM29, CCNB2, GABARAPL1, H2BC12L, BHLHE40, AHNAK2, CORO2A, LARP6, TIMP2, KLK10, PDLIM2, RAB17, RAN, NUSAP1, ALDH6A1, SLC6A14, MBD2, KCNE2, N4BP1, S100A6, INPP4B, PDLIM5, AGFG1, RND3, SLC4A2, CDK7, ARHGAP24, SERPINA4, CES2, TOP2A, GLUL, TRIB2, EPHA2, GPSM2, ADA, VSNL1, CKMT2, SH3GLB1, CD58, DLGAP5, GPER1, KYNU, GPRC5A, NPEPPS, CUX2, SRD5A1, CD44, CCPG1, GLRX3, GNE, CASP1, ASNS, CTXND1, MEIS1, ELF3, MT1G, ALCAM, IL33, SLC25A36, USP6NL, LIFR, PI3, DSC2, TMPRSS4, IL13RA1, NMU, S100A11, ETS2, MOB4, CENPA, GC, MYO6, CBR3, SCEL, ESRRG, TBC1D4, MAD2L1, SHMT1, HACD1, PDSS1, CTSV, ARPC4, RAPGEF4, FBXO34, CKAP2, ARHGAP29, SERPINB3, CAPG, RGS7, TJP1, SLC1A2, SH3GL2, SLC27A2, PDZK1IP1, CHIA, HMOX1, BEX1, COL17A1, SH3BGRL3, BTBD3, ALDH1A1, KRT14, GGA2, ARHGEF28, ETNPPL, RAB11FIP2, PKP1, YWHAZ, BUB1B, SNX16, HNRNPA3, SLC35C1, LCN2, ERG28, PLEKHG6, TIPARP, FAS, PTPRO, TRAF5, CAMK2N1, CEACAM5, FUT6, ARAP2, RAB26, C6, KIF4A, JUP, DGKD, SEZ6L2, CYP4F3, KCNJ16, GMPR, RAB11FIP1, HMGB2, TPX2, CD9, PPARGC1A, XYLT2, DRD5, PKP3

Column: pone.0093219.s004.xlsx-S4-Unnamed_4
Caption: and 782 (491 upregulated and 290 downregulated probes) were between BE and NC tissues (**Tables S4**)  Summary of 1645 probe sets in BE versus NE (P<1.12E-06 with 2-fold or greater change). (XLSX)  Click here for additional data file
Genes (1240): CAST, CALD1, CCPG1, REG1A, RRBP1, COTL1, RLIG1, RNASE1, LTK, RRAGD, ABI1, ADH1B, TTC22, PRKCH, GPR35, CA9, MACO1, HLF, PLAAT3, NR3C2, ABHD5, DNASE1L3, XK, IGFBP4, PTPN18, ARL4C, FUCA1, AKAP1, BDKRB2, MICALL2, USH1C, MAX, VWA5A, PCSK7, RDX, SLC26A2, RIOK3, IFI35, PLPP2, PDIA5, PKP2, BTNL8, ELL2, CRISP2, PKIG, KCNQ1, SLC6A14, GPER1, SEMA3B, KCNK7, APOL2, TMOD3, TSPAN3, FOXA2, BCAP29, TMT1A, BIN1, CXCR2, ADAMTS5, ABCC6, DMAC2L, BCAS1, ARPC1B, BZW1, MYO6, CEP15, KRT24, SRPX2, RCN1, CA2, CDH11, ABCA8, ZNF365, FCER1A, PEX3, PAK6, CDC14B, ITPR2, CASP7, ANK2, BCL6, BTBD3, TJP1, SLC4A2, ZNF117, UBE2D1, MAPRE2, CCDC6, TBC1D30, ELOVL4, CHI3L1, SMPD3, TFAP2C, ULBP2, C1orf115, P2RY2, CCNG2, PGC, ZNF426, LARGE1, YBX3, HIKESHI, PLAAT1, TRAK1, KLF2, CD302, CPD, TFAP2B, GPRC5C, KRT15, RAP1GAP, FRMD4B, C11orf24, TUFT1, SPARC, BHLHE40, GSTA1, ASL, SAMD9, ARG1, ABHD2, RGS5, HS3ST1, ACSL3, PTER, SLC25A38, DAP, ATP2A3, APOOL, FUT8, WFS1, SIDT2, NECTIN3, CARHSP1, ADGRF1, DMXL2, CNN3, RAB20, TRAM2, DPT, SLC67A1, SYBU, FERMT2, ITPKA, ELAPOR1, TIMP1, CPEB3, SMCO4, FAM13A, MITF, QKI, RPP40, PHYH, CLDN10, PDLIM2, DDI2, RIOX2, VOPP1, FRY, DIMT1, TSPAN8, NEDD4L, EDNRB, UCHL5, MAFF, WASL, MDFIC, TGM5, FOXE1, FYN, FKBP11, ZBTB20, WASF1, MTERF4, SERPINB2, KLF8, RAB5A, RNASET2, SPATA20, TSPAN6, FZD5, HIP1R, SYNPO, PRCP, PCGF2, FN1, HGD, PPP2R2A, DCHS1, EDN1, ITGA6, RGS3, FSTL1, PGPEP1, LRRC31, TMEM100, ODC1, WDR47, ACTA2, CXCR4, LGALS9, NT5E, ITPKC, C1S, CAPN6, EFNB2, SERPINB9, OSBPL3, ASRGL1, MARCHF5, IRS1, MYRF, CALML3, SLC4A4, PERP, RAB7A, PIP5K1B, DDX60, FILIP1L, FLRT3, FZD10, PDE4DIP, MAP4K5, CERS4, MSLN, TRIP10, EPCAM, CDYL, IGFBP3, ARF6, F2RL1, UNC93A, SLC13A4, LPP, TNFRSF10B, DGKA, EDEM3, TMCC1, PROM1, CALML5, ATP2B1, PAX9, C2orf72, ADGRA3, POFUT2, PICALM, CLU, FMO2, HOXB7, DUOX1, PADI3, PBLD, TFPI, THAP12, EHD1, OASL, PTPRR, PLCB4, DUSP4, RASSF9, ADK, CLIP4, RPS27L, AADAC, ZEB1, CAVIN3, ARG2, GATA6, CST6, TMPRSS11D, NOL3, AFG2B, ATP2C2, TMEM135, MOXD1, CD9, SMAD6, ATP12A, SEC24D, ASAP2, YAP1, SLC24A3, DCN, AKAP12, ATP10D, HABP2, CRYM, ITPK1, RBM8A, ARHGEF4, COBLL1, GFPT1, FAM149A, SEC14L1, MUC13, MVP, ITPR3, PFKFB3, LRIG1, PLVAP, GALNT1, MLEC, CELSR1, PPARG, GID8, TNFRSF17, EPHA2, WWTR1, RAP1GDS1, BMP2, LIPF, MIA3, P2RX4, CYP2C9, ZNF273, SLC43A1, PTN, KLK13, MDK, OGA, ADH1C, SLC22A5, TCIRG1, MAST3, SF3B3, PDLIM5, MUTYH, ATP4B, ITGB4, PCSK5, UBAP1, CASP6, TXNRD1, EHF, IGLL5, SEZ6L2, MPZL2, LOXL2, CDC42EP4, CLEC7A, EVPL, FMO5, MGP, SLC2A10, ARHGAP29, TRIM29, ATP8B1, MYLK, BICD2, MGAM, AHNAK2, HSPA2, CEP76, ICA1, ANXA4, CYTIP, NR1H3, GNE, COL4A6, N4BP1, LAMC2, SLC7A11, PTPRM, STK32B, GAL3ST1, SEMA3C, BAIAP2, CYP3A5, DIXDC1, CALML4, CDK7, PRSS12, SPRR1A, IQGAP2, DLC1, AHCYL2, IVL, TGM3, ESPL1, CCL11, USP46, EPB41L2, ME2, PTGER2, VPS13D, PLD1, PDIA2, CYP2J2, TM4SF4, TENT5A, TGFB1I1, CHGA, MAP7, SGK2, PPP1R13L, NEFL, CDK5R1, ZNF750, SUSD4, TAX1BP1, MAGED1, PMP22, PLK2, SYNPO2L, COL6A3, KBTBD11, RETREG1, FA2H, RGS14, CELSR2, PRDM1, FBN2, RANBP9, MET, PRDM2, CPA4, DIPK1A, BACE2, LBH, TTYH1, PLOD3, ENAH, GGH, TMEM176B, SULT1C2, IL1RN, COL1A2, PDE4A, MYO1A, SHANK2, PIK3R3, ALOX15B, SOD2, DUSP14, PXN, DHRS1, FNDC4, NOTCH2, TMEM63A, SRSF5, KCNE2, GSDMB, DDX3X, TP53AIP1, TMEM40, UPK1A, HSD17B2, BIRC3, SLC38A10, PTPRH, PLAT, GNA15, ZNF430, COL6A2, KRT20, RAB27A, LGALS4, IL17RB, PLS3, TOX, SH3GL1, NRTN, AZGP1, ITCH, ADCY7, TTC38, CLIP1, PDGFA, TBC1D1, LRRC59, A2M, CD1E, DEPP1, CENPU, IGF2BP2, CLDN8, SEMA4G, COL4A2, CDC42, SOX2, VAT1, CCDC68, HBP1, APOBEC1, PLAAT2, SERPINA1, EPB41L4B, CDR2, GALNT7, MID1IP1, DNAJC22, CMAS, CEMIP2, SLC35D1, CCRL2, TRPA1, SACK1E, CADPS2, FETUB, LHFPL2, NID1, PFDN4, DEPTOR, ST6GAL1, ABCG1, GPD2, TSPAN15, RASGRP1, FLT1, TTC13, SMAGP, GCHFR, CPNE3, PTP4A2, MICAL1, TWF1, PPM1H, HEPH, CD36, NPDC1, PDZD2, ACADM, RAB38, LAMC1, KRT31, PLAUR, MACIR, KANK1, MCAM, FKBP1B, HERC6, MUC1, MEIS1, ADGRF5, DRAM1, KRT18, GRK5, SPINK5, CHIC2, TEAD1, LYZ, PDIA4, MARCHF7, ROBO1, TOM1, EFHD2, NT5C2, UGT2B15, ADTRP, FLNB, CAMSAP1, PTPRK, TAB2, SLC39A8, HSPA4, TICAM1, GRB10, PTPN13, ACP3, NUAK2, DPYSL2, GABRP, ALDH9A1, ENPP2, CRNN, TIPARP, LMO2, GNG4, TFF1, BMP4, CAPN9, STARD13, NHLH2, RAB11FIP1, TIMP3, LAMA3, FGFR4, NEDD9, VPS13C, TAGLN2, F5, NHERF4, ZBTB18, HSPB8, COXFA4L2, GPRC5B, BEX4, CARD14, XBP1, SLC28A2, LDB2, SCEL, FZD4, CLEC3B, FLG, ARK2N, IRAK3, SPINK1, MAP3K9, OVOL2, CLCA4, MREG, OXSR1, NUDT4, BBOX1, ANO1, SLC35D2, RORA, ACACB, ALDH1A1, CD164, ARMCX3, TBC1D8B, NEBL, CD46, NUAK1, NPL, APP, ALOX12, SH3BP4, SPON1, RGS17, RPS6KA2, NPR3, EXPH5, GINS3, CREB3L1, PXMP2, ITSN2, TLE3, ZBTB5, TRPS1, ZDHHC13, PRKCA, PPL, TFF2, DKK4, HLA-DQB2, SERPING1, HSPG2, ALDH3B2, CLPX, ZFP36, ZBED2, HECA, COL1A1, KDELR2, CDR2L, TIAM1, SLC9D1, EHBP1, ECM1, CES1, CERS2, ALDH1A3, RNF141, SOBP, NR0B2, EPS8, EMP1, DAPK1, AGR2, TMEM140, EXTL2, COL5A1, SLC16A6, ETNK1, MBD2, ZFAND5, TRIM31, SFXN3, PGM3, PMAIP1, UGT8, DUSP5, PPP1R3C, PLIN3, CXCL12, AGA, GPNMB, MUC4, DAB2, TNIK, TPM4, SERPINB13, PODXL, PPP2R5C, CTBP2, PTPRO, AKR1B10, TRIB2, NFIB, EHD3, SYNGR1, ANKMY2, SLC16A5, HLCS, CLEC2B, CD207, SUN1, TRAF5, ORM2, CLCA2, DUSP6, CXCL3, COL5A2, GNG11, SOX4, TFF3, NES, DST, TAGLN, OLFML3, WNT4, CSTB, CRCT1, TF, ST3GAL4, MYO10, PHLDA1, ADAM28, ACO1, SH3GL3, CTTN, ARHGAP26, DPYD, GM2A, SNX24, KDM4B, PRSS23, INSR, PPP1R2, NAGPA, EFS, GLRX, TCIM, SLC6A1, BNIP3L, FRZB, COL4A5, IGK, GNA11, PPP1CB, NABP1, ID3, SELENBP1, TBX3, MYH11, IER5, PGCKA1, SPRY2, LASP1, CDHR2, AHNAK, OCA2, PPP4R1, GRAMD1B, CUL4B, CPQ, CH25H, CWH43, KCTD14, SRD5A1, ATF7IP2, MICAL2, ZCCHC24, SULT1A2, ARIH1, TLE1, RBMS1, TSC22D1, SORT1, H2AC8, FOXF2, DNM3, UBE2G1, PAWR, SPSB1, GGT1, POSTN, EPB41L4A, SERPINB1, ITGA3, RMND5B, PYGL, VCAN, RAI2, CD93, STS, C3orf52, LY6G6C, ERN2, SPTLC1, MTMR11, EPB41L3, HEXB, BAG3, C1orf116, WFDC2, CALB2, HSD17B11, RHOC, SLC6A20, ALDOB, SASH1, PXDN, PIK3C2G, MAP1B, PTK6, ALCAM, TENT5C, RHOBTB1, TMC5, FOLR1, CHKA, NPEPPS, STBD1, TNXB, CLDND1, CTSO, DDAH1, SLC46A3, IGL, MAPT, LTBP1, PDGFD, SLCO2A1, BMP7, SEPHS2, ENPP4, CFLAR, IGF2BP3, PLEKHB1, IL36A, AFF4, ASPN, EPS8L1, ABCC3, NR2F1, ITGB8, KIF3B, PTGER4, MARCHF6, BCL11A, FHL2, TPM2, DNAJB1, ACSL5, AKR7A3, SPHK1, SCG5, HYAL1, ACY1, SMC4, POU2AF1, FBP1, TRANK1, MXD1, CRYBG2, RHCG, PARD3, MXRA5, LAMB1, CBR3, PLA2G10, NQO1, RND3, CSRP2, TPM1, EPN2, VSNL1, HS3ST3A1, TLN2, CYBA, TM4SF5, MAF, PIM1, ANKRD40CL, SLC61A1, TMPRSS11E, MUC6, ANKRD10, TNFRSF14, ZNF185, VAMP3, MMP2, SST, STXBP6, MSMB, LPCAT1, TTR, SLC12A6, CLDN18, AKR1C3, SLC39A7, AHI1, CYP4B1, CARD10, SULT1A1, UBE2V1, EGFL6, TSPAN13, RNF128, HOPX, CSGALNACT1, OSBPL10, DOCK9, CDC42BPA, TRPM4, GYS2, USP6NL, VCAM1, CYP11A1, ICAM2, COL15A1, ELK3, HILPDA, KLF9, KRT8, NR2F2, CDKN2AIP, TIMP2, HOXB6, TRIB3, MAN1A1, MOB4, SMPDL3B, FEM1B, SLURP1, GALNT6, CD1A, PIEZO2, LPAR6, FAM171A1, AP2B1, SERTAD2, WNT5A, GAS7, GAPVD1, ABLIM3, FUT9, ELF3, PELI2, SGCE, GOLM1, TGFBR2, DSC3, PEA15, VAV3, FARP1, IL1RAP, DENND3, PRKAR2B, SCGB2A1, MAB21L4, SYNJ2BP, DGKD, ETV5, PLPP1, HPSE, PTBP3, CFB, AGFG2, STN1, RALA, DNAJC10, IFI6, CBLB, FBN1, MOSPD1, PALMD, UBE2H, RHOBTB3, GNAI3, MAP2K1, ITM2C, TMEM176A, SPTBN1, LGALS3BP, BHLHE41, EPS8L3, IDS, GPSM2, CHAC1, SLC39A2, SNX16, PRR15L, SLC39A14, CD151, AMOTL2, GALNT14, ESRP1, TGFA, ANKRD12, TCF21, CEACAM7, VPS4B, LYPLA1, FCGBP, SRPX, CLIP2, TP63, LYPD3, MMP28, MMP1, CXCL14, P3H4, SDC2, EPHX3, IL18, IL1A, BDKRB1, COL3A1, GALC, LDAF1, RECQL, KRT33A, WNK1, RAB9A, MCL1, MUC5AC, MUC5B, SHROOM2, CRISP3, ANXA9, CTSZ, SLC9A1, AOC3, UPK1B, KANK2, SERPINB8, RYR1, SLC25A37, HMGCS2, AGPAT1, MALT1, MED21, SOSTDC1, SORBS1, JAM3, ATP7B, CPT1B, IQCE, SLC17A9, DNAJB6, PDGFC, SOX9, ARHGAP10, ANG, FOXF1, MNX1, BPGM, MYO15B, PLCL2, PTPRN2, ENC1, SHMT1, SLC12A7, BLZF1, TGOLN2, MLXIP, RAB17, DNMBP, RIT1, ID2, KCNK5, ROCK2, MFHAS1, CRISPLD2, RPS6KA1, KCNJ2, NOTCH3, PTCH1, TBC1D2, MST1R, DSG3, PDS5A, LSR, BAMBI, CYP2E1, SFT2D2, SYTL2, C4BPB, CHN2, FNDC3B, TSPAN1, BLVRA, ENTPD6, NCK1, ARHGEF10, PLCB1, TAPBP, LUM, SLC12A2, CTSE, TNS3, APLNR, LPIN1, DAAM1, TMEM47, GFOD2, RARRES2, REPS2, GALNT10, SLC16A1, FAAH, H3C4, PRR13, RMND5A, BMAL2, HPCAL1, MYO5C, TSPAN14, GPX2, YWHAH, UCP2, MFAP4, ATP6V0A4, ASPA, GCNT1, NAMPT, BFAR, CLMN, SULT1B1, PDE4D, VASP, DESI2, CCNO, RCAN2, FAT1, ITPRID2, COL6A1, MLPH, LTF, CETN3, SSBP2, IL12A, PLAGL1, LIMA1, DAPK2, LMO4, ISL1, MMP15, GNS, TUBB6, PARP12, PPP1R12B, LAMA4, TESC, SCCPDH, WFDC1, OSTF1, SPDEF, ANXA10, KDELR3, CITED2, MYCL, MINPP1, MARCKSL1, TPGS2, SOX15, MIA, DSG2, LGALS1, APOL1, JCHAIN, FAM20B, SPAG1, FHL1, SLC25A20, ASPH, WDR26, SLCO3A1, KAT2B, PLAAT4, RAP1GAP2, MCF2L, PECAM1, TTC9, TOX3, ME3, OSER1, RNASE4, ILRUN, NDRG2, P4HTM, GDF15, TMPRSS3, ERO1A, SLK, TNFSF13, ACO2, ELOVL5, OGFRL1, VILL, PLEKHF1, RASA4, ARL4D, S100A12, NADK, PELI1, TMEM254, SLC7A1, GPR87, ATP8A1, ARL14, HOXA1, DIO2, CACFD1, ACTG2, TCF7L2, RAB31, INSIG1, RTP4, MISP, CDK5RAP3, TRIM13, MTARC2, MGAT5, ELMO2, IL13RA1, BCL2L14, FBXO34, TXNDC5, TMEM97, RASAL2, GKN1, FMOD, COL4A1, SLC44A4, PLCE1, FCGRT, KCNN4, FUT4, KPNA4, LAMB3, DTX4, CPVL, DDC, IGFBP7

Column: pone.0093219.s007.xlsx-S7-Unnamed_2
Caption: vs NE and BE vs NC sets and identified 205 genes (Figure 2 and **Table S7**)  Common genes significantly differentially expressed (P<1.12E-06 with 2-fold or greater change in expression) in BE vs NE and BE vs NC tissues comparisons. (XLSX)  Click here for additional data file
Genes (198): HPCAL1, PXMP2, MBD2, MPZL2, RIOK3, RNF141, TIMP2, ESPL1, PDLIM2, KCNQ1, ZFP36, RRAGD, LPIN1, ABI1, TP63, PELI1, RAB17, CLCA4, PDIA2, PPL, SERPINB13, MOB4, SIDT2, YBX3, PGA3, NPEPPS, SORBS1, SLC6A14, NEDD4L, PAWR, SPRR1A, CHIC2, ITCH, FOXA2, TPM4, SMAGP, MAP3K9, ALDH1A1, PIK3C2G, CLCA2, SEMA3C, PTPRM, CHGA, PGC, CCPG1, TGFA, SLK, HSPA4, EMP1, SRD5A1, USP6NL, FERMT2, CA9, EPS8L1, ADCY7, RAB11FIP1, GID8, ATP4B, AZGP1, SOBP, FAM13A, ALCAM, RAB38, AFG2B, ADGRF5, FZD4, ORM2, INSIG1, DDX3X, ESRP1, GPNMB, PGA5, PERP, SHANK2, SST, AHNAK2, FBXO34, SERPINB2, LYPLA1, PCSK5, MTARC2, ACSL3, MREG, PALM2AKAP2, ISL1, RHOBTB3, KCNE2, HS3ST1, MUC4, CMAS, FMOD, SPAG1, TRIB2, TJP1, ATP8A1, PTK6, CD9, TMOD3, CEACAM7, N4BP1, BZW1, EVPL, DSC3, CAST, OSTF1, CDK7, FARP1, DNAJB1, IL18, ARHGAP29, RND3, MEIS1, PMAIP1, PDE4A, MITF, ARF6, SNX16, GPRC5C, PLIN3, IL13RA1, GPSM2, CBR3, ME3, DST, IER5, CRCT1, LRIG1, SCEL, RAP1GAP2, RAP1GAP, NR2F2, PLD1, CYP2J2, VAMP3, ZNF185, GNA15, TENT5C, ERO1A, AKR7A3, SEZ6L2, GALNT1, HERC6, P2RY2, TIPARP, CENPU, IL1RN, CCDC6, BHLHE40, EPHA2, MAGI1, SERPINB8, ATP2C2, ELF3, ACACB, MCL1, NAMPT, PDGFD, SERPINB1, PLK2, TNS3, CSTB, CYP4B1, CCNG2, LDB2, PPP1R13L, DUSP5, TMT1A, GABRP, PKP1, ACP3, PTPRO, CRYBG2, SORT1, VSNL1, RHCG, PGA4, CDC42, SAMD9, CD36, AKIP1, ANXA8L1, ANXA8, DGKA, RALA, NCK1, BTBD3, MAFF, TOX, PEDS1, KRT15, PDLIM5, H2AC7, PTBP3, CRISPLD2, SPINK5, BMAL2, TRIP10, MYO6
